Paper: PMC12812593
Source: Rummagene, which extracts columns of genes from supplementary tables. Genes are given as human symbols even where the study used another organism, and not in the table's order.

Column: fonc-15-1719597.nxml-Table_2-Gene_symbol
Genes (10): AURKA, BIRC5, BUB1, BUB1B, CCNB1, CCNB2, CDCA8, CDK1, KIF11, TOP2A
